Paper: PMC12234285
Gene lists read by software from the paper's tables and supplementary files (Rummagene). Names were converted to human gene symbols, whatever the organism studied; row order is not kept.

Column: Table1.xlsx-Table_S5-Unnamed_1
Genes (1099): KIF13A, DUSP6, BICD1, MAP4K4, DCSTAMP, CD109, FCGR2B, GYPC, SNTB1, FCHSD2, DISP1, NFIA, EIF4EBP1, CCL20, PBX1, FARS2, HMGN5, RPS6KA2, CD81, SRPK2, CRADD, EVL, RPL39, CTSD, SLC35G1, TMEM51, TNFAIP8, NELL2, FGL2, RPS21, CD79B, CXCL1, CD44, ASAP1, CTSC, HIPK2, COL24A1, MCOLN2, SLC7A5, TRPS1, OSBPL10, SLA, NEDD4, RGPD2, ANXA6, NR4A3, NHSL1, CLMN, IRAK3, FMNL2, ARHGAP22, ADD3, CD3D, SERPINE1, PRKCA, RPS26, MAP3K8, KCNMA1, PFKFB3, ENOX1, RGS17, DOCK8, EML4, ANTXR2, CYP1B1, BCL2, CAMSAP2, ABTB2, MT-ND4, CST3, RPS18, CORO2A, MT1H, AAK1, MB21D2, SERINC5, LIMA1, PDE9A, GPR183, C12orf42, LSP1, SLC7A7, NETO2, MT-ND5, PPBP, FOS, GCLM, MARCKS, ANKRD28, SIGLEC1, ENOSF1, SMO, NTSR1, LRP8, MMP7, SAXO2, ANKRD1, ZNF804A, SMYD3, SLC9A9, JARID2, PIK3AP1, ITGA4, AFDN, BASP1, TNFRSF1B, SLC28A3, GNG7, TLCD3A, EEF1A1, AHCYL2, SPATA9, JAKMIP2, MRTFB, BNC2, TAGLN2, EPB41L2, PID1, ALDH1A2, KIF5C, DOCK3, LGMN, IL2RA, EPB41L3, ST3GAL1, TKTL1, MYB, RCBTB2, CYFIP2, MS4A1, ABCA9, FOXO1, F13A1, ANXA1, EPHB2, DYSF, RNF144B, PIM1, SIGLEC11, ZC3H12C, WNT5A, TMEM156, TAOK3, AHI1, CLDND1, ABTB3, SLC16A10, GSTP1, ANKRD33B, PKIA, EHBP1, BCL11B, LIMD1, LGALS3, GAB2, COXFA4L3, PTGIR, RAB39A, AVEN, KLRD1, SDK1, TPM4, NEDD4L, MBOAT1, RNF213, GPR171, ARHGAP25, FTL, ITPR2, RPL41, CDC14A, CALM2, CCL5, NCEH1, ABCC3, STRBP, PCED1B, COMMD1, TMCC3, PLIN2, CXCL2, ZFP36L1, ANO10, ELL2, SPIB, DENND5A, SCMH1, PALS2, MSR1, TRIB3, MFSD12, HIVEP2, GFOD1, FRMPD3, ENPP2, RPL28, ABHD17C, FGD4, HSPD1, SH3BGRL3, IL1RN, IDO2, FKBP5, SAMD9L, RAB11FIP1, IQUB, CA12, ZDHHC14, GASK1B, CERS6, PRKCQ, MAF, GZMM, TRIM22, HIVEP1, CCND2, CD6, WDPCP, DENND4C, BABAM2, HSPB1, ITM2A, HSP90AA1, PUS7, SNX9, CXCL3, SAT1, ANK3, HNRNPAB, SFMBT2, RPS6KA5, KCTD12, LYRM4, DOCK5, RAP1GAP2, HIF1A, SLC49A4, PHF21A, MGST1, ATF7IP, PKP4, TMTC1, SIPA1L1, TRAF1, ITGAM, DENND1B, CCDC88A, MNDA, ETS2, MAP3K7CL, TGFBI, CREBRF, MT-CO2, LITAF, ABCB11, PLCG2, SOX4, GPR174, SCX, APOL4, RPL37A, RUNX3, CASK, COA1, ABCA5, GALNT2, FLT3, LTB, GTF2F2, SLC39A11, SEPTIN6, ARRDC4, DNAJB1, TPT1, SCAI, PDE4DIP, ZBTB7C, UCK2, RAN, NFKB1, GNG2, BMAL2, PLA2G7, DENND5B, CD83, CD200R1, F3, NCOA3, CDKN1A, ATP2B4, NEK6, FMN1, LIPC, SERPINB9, SPON1, MPZL1, INHBA, EGR3, PRR5L, CD80, NHS, ATP5ME, PLSCR2, RHOH, TNFRSF4, NFKBIA, REV3L, OPRM1, BMP6, RBL1, RHBDD2, MYO1B, AFF1, EGR2, SAMSN1, PARP9, EIF2AK2, TFRC, LTBP2, FNDC3B, ARHGAP31, ATXN1, GGT5, CTNNAL1, CDIN1, DENND4A, MARCKSL1, ZFP36, TNS3, IGF2BP2, NT5C2, ZCCHC7, MRPS6, FAR2, TAFA1, SH3PXD2B, ATP6V0D2, RETREG1, FFAR2, RFX3, CYP7B1, MYO1E, EMB, CIITA, GCLC, MID2, CEBPB, MT-ATP6, TRIB2, EREG, BCL2A1, RUSC2, INPP4B, BCL2L1, ATP2B1, OCSTAMP, PPFIBP1, IL1R1, CD84, ZNF704, ATP13A3, PTMA, GPR132, STAC, SPRED1, SH3RF3, ETS1, CCDC91, TRIM9, LRCH1, HEG1, SRGN, PDE3B, RPLP2, HIBADH, ATP1B1, JAML, TNFRSF13C, CHST11, CLEC10A, HOMER2, RPS3A, HORMAD1, MBNL1, LYZ, ITK, MTHFD1L, OSM, CD74, SLC9B2, MUSK, CARD11, LPAR1, DKK2, GAS7, CIRSR, HOPX, RPS15A, CCM2L, ADAMTS10, PHLDA2, EPB41, SH2D1B, TMEM45A, GZMB, SOD2, IKZF1, LDLRAD3, VOPP1, ZBTB20, CD63, CAMK2N1, RPL10, PHLPP1, SLC16A6, DUSP2, ATP8A1, MAPK8, RPL13, CCDC170, QSOX1, PCDH11X, ANKRD55, ATP5F1E, PCNX1, ZSWIM6, CBLB, PLXNC1, BATF, SSPN, TNFRSF13B, NEXMIF, APOL6, UQCC5, TXNRD1, OSBPL3, GALNT10, THEM4, BCL2L11, BCAR3, BAALC, PRKDC, H1-10, SVIL, ITSN1, SPATS2, SDC2, IMMP2L, FYN, TMTC2, ACSL4, S100A6, NGFR, LYN, SSH2, FAM168A, FAAH2, MAFB, L3MBTL4, RFX7, ACSL1, SLC6A16, CTSB, S100A8, SNX10, GLS, MOB3B, CD7, TAF4B, PSAT1, MX1, NUBPL, FHIT, IQGAP2, KMO, ITGAV, INTS6, TMEM273, CYRIA, ZNF507, CAMK4, STXBP5L, TNFRSF18, TNRC6C, ESR1, KLF3, HIP1, P2RY6, ADCY9, NCK2, OLA1, CD300E, GRIK2, IER3, BCL11A, TUBB, GRAMD1A, ARHGAP10, SKAP1, CREB5, ETV3, STAT4, P4HA1, DTNA, ICAM1, CHD7, LRRC8B, KSR1, F2R, NUDT16, CPED1, NSMCE2, ARHGAP26, DIPK1A, CXCL11, GPHN, PELI2, SPIDR, PGD, POGLUT1, OLIG2, OXCT1, DHCR24, PTGFRN, PLEK, SCFD2, RNF19B, MT-CO1, SIRPB2, HTR7, NT5DC1, MAP3K5, LRRK2, PTPRJ, CLEC7A, CD55, LY6E, SRGAP1, CDA, AICDA, SLC2A12, NR6A1, TXNIP, DOCK10, BATF3, TCF4, IL32, LRRC17, RANBP1, PCCA, STXBP5, SLC8A1, MEGF9, MT-CYB, SGPP2, MAOA, KCNQ5, CLIC3, SNX8, SCIMP, RASGRP1, ZNF827, SMS, JAK2, SLC7A8, SYNPO2, S100A10, AKR1C1, TACSTD2, OLR1, STK39, RPL37, ZNF831, CD3E, KLF12, HLA-DPA1, C1QA, TRIM24, KCNE1, PNRC1, PELI1, SCLT1, BTG1, PNPT1, SLC2A3, EMP1, SUCLG2, TC2N, GPRIN3, PHACTR2, SPOCK2, ZNF366, IL15, OLFML2B, RASGRF2, COL23A1, MYOF, TNIP1, CLEC4A, SP140, EIF2B3, SEPTIN9, RPL36, P2RX7, EPOP, PLOD2, ST3GAL6, IGSF6, ANKRD31, FUCA1, MAN1C1, PARP14, UTRN, RPL34, DRAM1, HOMER1, LEF1, CCNH, NAV1, FN1, MEF2C, ICOS, FUT8, SUCNR1, MACF1, HS2ST1, PECAM1, LDHB, GSN, SORL1, FKBP1A, CST7, HMOX1, APBA1, AOAH, SCARB1, KLHL14, SIGLEC10, ADA2, ANO5, GK, GRIN3A, FLNB, RASAL1, TPK1, CD27, NFXL1, AK4, CLIC5, CCSER2, BHLHE41, ASAH1, CD59, GPM6A, WWC2, SLCO5A1, AFG2A, ARHGAP24, CD79A, CXCR4, NECTIN3, RPS28, ANGPTL1, GALM, PCSK5, PPP3CA, CPEB4, LRBA, RIC3, ASPH, S100A9, ABCA1, BEX2, RPS27, MTSS1, ID2, PDE7A, CYP27A1, ARID5B, ZFP36L2, TUBA1B, CYP39A1, KCP, CLIP2, ARL4C, PAQR5, VCL, TMEM117, KCNJ5, FABP5, LRMDA, MS4A6A, MT-ND1, CCL22, NPM1, HLA-DQA1, NAMPT, ADK, RIN2, LHFPL6, ABL1, EEPD1, IL7R, DDX21, TMEM123, VIM, AQP3, PSTPIP2, REPS2, PAX5, LAMP1, LAX1, ST6GALNAC3, TBXAS1, PPP2R2B, PRLR, PIK3R5, SET, SLC4A7, GPR176, FBP1, SEMA6B, SLC9A7, CD96, FAF1, BCAS3, RAI14, REL, RABGAP1L, RUNX2, EPSTI1, CD8B, ERGIC1, WDR17, RPS4X, RIPK2, ETV6, DTNBP1, CDC42BPA, CTTNBP2, FPR3, PRKCB, CLEC12A, PLXDC2, MYO1G, HPCAL1, STAT1, HDAC9, GREM1, MCTP1, GMDS, ABCB10, PLPP3, TAFA4, GPNMB, NT5C3A, PAG1, FPR2, DDX10, GBE1, TXN, TBL1X, BANK1, TIAM1, IL1RAP, DISC1, CCR7, SLC24A3, PLCL1, FCER2, LIN52, CD209, P3H2, DDIT4, PLEKHM3, DPYSL2, CMPK2, HLA-DMB, XCR1, GAPDH, CD2, LCLAT1, LHFPL2, TMSB4X, TSPAN33, ST8SIA4, RHOF, TLR2, OCIAD2, DGKH, MAP4K3, FRY, NPL, CAB39, ABCG1, CD52, PDGFC, DPYSL3, UBASH3B, ARAP2, PRKCE, LPAR6, GADD45A, FCMR, EIF5A, S100A11, RUNX1, PLAC8, COL19A1, GRB10, PMEL, GPD2, GALNT18, AKAP12, MICU1, C17orf58, CD9, FAM107B, PARP8, PBX3, MEF2A, AQP9, KIAA1958, SEMA3C, LPP, TMSB10, MAML2, DNAJC1, DEPTOR, MAMLD1, PDE4B, MCEMP1, TSGA10, SLC41A2, UBTD2, CXCL16, FADS1, RPS27A, NEURL3, HLA-DRA, RBMS1, SUPT3H, ARMC9, GPC3, QTMAN, CXCL13, NIBAN1, DOCK4, NCOA1, CAMKMT, PKD2, LCK, SCD, MTUS1, GPCPD1, ZAP70, IRF4, CPQ, CD36, DPYD, SLAMF7, RPS29, POU2F2, SDCBP, AK8, CPNE8, IFI16, FNIP2, TLK1, SLC44A1, SLC25A37, HRK, TNFRSF9, CD3G, SLC1A5, SLC16A7, SULF2, MAN1A1, PRELID2, DMXL1, IPCEF1, NLN, MAML3, CLEC17A, SPN, SLAIN1, HAS1, GRIN2A, PLAUR, RASGEF1B, TBC1D8, ZNF331, NCOA7, NCOR2, RASAL2, SPAG9, MITF, GIMAP7, APBB1IP, CAPG, CPVL, NINJ1, CRIP2, SCML4, PMAIP1, COMMD10, IGSF3, ADGRE5, STMN1, PCOLCE2, DDB2, WWOX, ABCC4, PRKN, CR2, SLC23A2, DAAM1, MS4A4A, TTC9, TNS1, RDX, TFEC, ST6GAL1, ITGB2, MERTK, MCUB, POFUT3, CLYBL, PPIF, LPCAT2, TMEM164, MCU, TRAT1, CDYL2, THRB, ATG7, COA6, NIPAL1, CXCL5, CTSL, BIRC3, GRAP2, TUBA1A, PKIG, CDK6, ME1, PPM1L, IGF2R, ZFHX3, RTN1, MGAT4A, NRP2, ATP2C1, UST, UPK3BL1, XKR7, SLC11A1, SLC25A43, BBX, TLE4, TYROBP, COLEC12, SYNE2, PCGF5, RPL32, SLC44A5, ARHGAP18, EPHB1, TNFAIP2, SPRED2, TASP1, RNF24, SH3BP5, MT-ND2, LAMP3, RAPGEF4, FSCN1, IRAK2, CRIM1, AMZ2, CEMIP2, CD28, VAV3, H2AC6, WTAP, DIAPH2, RPS12, SOAT1, FNBP1, AOPEP, EXOC6, RAMP1, NT5DC3, LAP3, SHISAL2A, CMSS1, C5AR1, PPARGC1B, ANKRD22, IARS1, PALLD, CMIP, TNFRSF21, IL6ST, MEP1A, RBM47, RPSA, SELL, NFKBIZ, RGL1, CCND3, ALOX5AP, FILIP1L, FRMD5, SLC39A8, SAMHD1, IFI6, HSP90AB1, PBX4, TTC39C, APBB2, CSF1, CSTB, ATF5, PSD3, EPHA4, BTBD9, AGPAT4, ITGB8, SLC26A7, TIPARP, ANKFN1, TPRG1, RPS2, PPM1H, RPS19, PLAU, MNAT1, RPL38, LGALS1, PICALM, SLC10A6, NLRC3, GAB1, CDK14, IL4I1, PACS1, SPAG5, PTGR1, CLIC4, PTAFR, PAPSS2, VEGFA, H1-2, CD247, HSPA1A, CCL24, PIK3CD, FLVCR2, ATF3, KLRB1, CNKSR3, SLC38A6, RPLP0, CDT1, CCR2, FAM20A, APOLD1, TGM2, SGK1, TNFAIP3, PRR16, MBD5, RPLP1, TMT1B, CPM, KCNK13, NDUFAF2, PPARG, UBE2E2, TMEM176A, CD226, PHGDH, MRC1, RPL35, MGLL, PLCB1, FHAD1, HIVEP3, GM2A, PSMA1, PEAK1, FBLN7, CCR1, THBS1, OLIG1, SYTL1, CHSY3, RALGPS2
